Paper: PMC9280205
Source: Rummagene, which extracts columns of genes from supplementary tables. Genes are given as human symbols even where the study used another organism, and not in the table's order.

Column: DataSheet_1.docx-0-
Caption: generate Rdh10 floxed (Rdh10 f) or lacZ knock-in reporter (Rdh10 lacZ) alleles, respectively (see **Supplementary Figure 2A**)  Click here for additional data file
Genes (17): ABCA1, CCNB1, CCNB2, CDC20, FOXM1, GTSE1, HMMR, OSGIN2, PLXDC1, RADIL, RDH10, SAXO6, SPICE1, TOP2A, TRABD, XCL1, ZNF417

Column: DataSheet_1.docx-1-Supplementary_Table_2_List_of_Opend_Genes
Caption: generate Rdh10 floxed (Rdh10 f) or lacZ knock-in reporter (Rdh10 lacZ) alleles, respectively (see **Supplementary Figure 2A**)  Click here for additional data file
Genes (16): ABTB2, BTRC, C1GALT1, C2CD3, CARD6, GFI1, LGALS12, MYLIP, NDUFB6, RPL37, SMG6, SMURF2, TOPORS, TZMP1, UCP3, ZNF154

Column: DataSheet_1.docx-1-Supplementary_Table_2_List_of_Opend_Genes_1
Caption: generate Rdh10 floxed (Rdh10 f) or lacZ knock-in reporter (Rdh10 lacZ) alleles, respectively (see **Supplementary Figure 2A**)  Click here for additional data file
Genes (12): ATAD3B, ATAD3C, CCR9, COLGALT1, FYCO1, KCTD1, LZTFL1, MED13L, PLEKHA7, SSC5D, UNC13A, WDR31

Column: DataSheet_1.docx-1-Supplementary_Table_2_List_of_Opend_Genes_2
Caption: generate Rdh10 floxed (Rdh10 f) or lacZ knock-in reporter (Rdh10 lacZ) alleles, respectively (see **Supplementary Figure 2A**)  Click here for additional data file
Genes (17): ABCA1, ABCC1, ABTB2, ARHGEF18, CCR9, CD38, COLGALT1, EVI5, FYCO1, LZTFL1, MCCC1, PHF21A, RCBTB1, RHEX, SLC26A4, SMG6, UNC13A

Column: DataSheet_1.docx-1-Unnamed_4
Caption: generate Rdh10 floxed (Rdh10 f) or lacZ knock-in reporter (Rdh10 lacZ) alleles, respectively (see **Supplementary Figure 2A**)  Click here for additional data file
Genes (7): CCDC144A, FRG2, GRM8, LINGO1, PCBP3, PDE11A, SLC24A3

Column: DataSheet_1.docx-1-Unnamed_5
Caption: generate Rdh10 floxed (Rdh10 f) or lacZ knock-in reporter (Rdh10 lacZ) alleles, respectively (see **Supplementary Figure 2A**)  Click here for additional data file
Genes (11): BID, EBF4, FRG1, IPCEF1, LZTFL1, NCAM2, NCR3LG1, OPRM1, SHROOM2, SLC6A20, ZP3

Column: DataSheet_1.docx-2-Supplementary_Table_3_List_of_Closed_Genes
Caption: generate Rdh10 floxed (Rdh10 f) or lacZ knock-in reporter (Rdh10 lacZ) alleles, respectively (see **Supplementary Figure 2A**)  Click here for additional data file
Genes (40): ABCA2, APEX1, ARHGAP25, ASB4, BABAM2, DHRS7B, DRC1, ELAPOR1, FAM236A, FOXO3B, FTSJ1, FUT7, HLA-DRB1, LSM14A, MT1A, MT1E, MT1F, MT1G, MT1H, MT1M, NOL4L, NPDC1, OSGEP, PDIA4, PIDD1, PIK3CA, PIP4P1, PNP, PNPLA2, POMT1, RBM10, RNF216, RPLP2, SLC38A5, STAG2, TIAM2, UBA1, UCK1, ZC3H3, ZNF737

Column: DataSheet_1.docx-2-Supplementary_Table_3_List_of_Closed_Genes_1
Caption: generate Rdh10 floxed (Rdh10 f) or lacZ knock-in reporter (Rdh10 lacZ) alleles, respectively (see **Supplementary Figure 2A**)  Click here for additional data file
Genes (86): ABLIM1, APOA1, APOC3, ATG14, ATP5MF, ATP5MF-PTCD1, BAGE, BAGE3, BAGE4, BAGE5, BIN3, BTG2, C2CD3, CARD11, CHMP1A, CHTF18, CNTRL, DOCK9, ELP3, EMILIN2, ESR2, FAM167B, FANCC, GFOD1, GMFB, GNAS, GNG13, HBP1, HILPDA, IFT20, INTS4, IQGAP1, IQSEC1, IRAK1BP1, ITPR1, KCNJ1, LCK, MACF1, MAMSTR, MARF1, MCCC2, MOB3A, MTOR, NCOA2, NDE1, NDUFB6, NFKB1, NTRK1, NUGGC, OGDH, PGK1, PHF20, PJA2, PLB1, PRKAR2B, RASA2, RASIP1, RBMS1, RERE, RHOU, RPL14, RPL39, SAMSN1, SDAD1, SEPHS1, SETBP1, SH2D2A, SHQ1, SIK3, SNX6, SNX9, SP100, SP3, SPAG1, SPATA13, SPATA33, TMEM97, TOPORS, TZMP1, UBIAD1, UCP3, XRCC3, ZDHHC20, ZFYVE21, ZNF26, ZNF789

Column: DataSheet_1.docx-2-Supplementary_Table_3_List_of_Closed_Genes_2
Caption: generate Rdh10 floxed (Rdh10 f) or lacZ knock-in reporter (Rdh10 lacZ) alleles, respectively (see **Supplementary Figure 2A**)  Click here for additional data file
Genes (256): ABCA2, ABL1, ACAD10, ACOT9, ADTRP, AFF1, AK2, ANAPC15, ANK3, AP5S1, AP5Z1, APEX1, ARHGAP15, ASB16, ATP1B3, ATP2C1, ATP5MF, ATP5MF-PTCD1, ATR, ATXN7L3, B4GALT7, BABAM2, BATF3, BCAT1, BCL2, BRAP, BTBD9, BTD, C10orf88, C17orf75, C3, CALCOCO2, CAPZA2, CCDC125, CCDC88C, CCNL2, CD226, CD48, CDC25B, CDC50A, CDK16, CENPO, CFAP99, CLCC1, CLEC16A, CLUL1, CMTR2, COQ2, COX16, CREBBP, CRYGN, CRYL1, CSGALNACT1, CTDP1, CUL4A, DDX6, DENND4C, DIAPH2, DNAJC28, DOCK10, DOP1A, DTWD1, DUSP4, EEIG1, EHD4, EIF2B4, ELK3, ELP3, EMD, EXOSC10, EZH2, FAM227B, FAM236A, FBXO21, FBXO32, FLNA, FNBP1, FOXK1, FUT7, GARRE1, GIPR, GJB6, GMFB, GNA14, GNAI2, GOLGA7, GPR107, GPR18, GPR55, GPR65, GPSM3, GREM2, H1-1, H3C1, H4C1, H4C2, HACL1, HBEGF, HECW2, HLA-B, HPSE, HRH2, HYDIN, ICA1, ICAM2, IGF2BP3, IKZF1, IL12RB2, IMMT, ITPR1, KIF1B, KLHL32, KRTAP16-1, KRTAP17-1, KRTAP29-1, LAMTOR1, LDLR, LDLRAD4, LRTOMT, LY9, MACF1, MADCAM1, MANBAL, MB21D2, MBNL2, MBP, MCM10, MFN2, MICAL2, MRPL20, MRPL35, MSC, MT1E, MT1F, MT1G, MT1H, MT1M, MTMR6, NAGA, NAMPT, NARS1, NBPF10, NBPF20, NCK2, NCOA2, NDUFA6, NDUFV2, NFKBIZ, NOLC1, NOTCH4, NPDC1, NTRK2, NUGGC, OGDH, OSBPL10, OSBPL6, OSGEP, OTUD3, PA2G4, PAK2, PBX2, PCID2, PDIA4, PGAP1, PHETA2, PIGX, PIP4P1, PLOD1, PNP, POLR1F, PPM1G, PPRC1, PRKCQ, PRMT2IP, PSTPIP1, PTGER4, PTRHD1, PYROXD1, QPCTL, RAB2A, RAD21, RAE1, RANBP3, RAP2A, RB1, RCBTB2, RERE, RGMB, RHPN1, RNF216, RPL34, RPL41, RPS6, RPS6KA5, SDHA, SEC31A, SEC62, SH3RF2, SH3RF3, SLC4A10, SMAD4, SMDT1, SNRPD2, SNX17, SPO11, SPOCK1, SRM, SSBP2, STK11IP, STX5, SYNJ2BP, SYNJ2BP-COX16, TGFBR3, THAP9, TIAM1, TIGIT, TIMM23, TIMM23B, TMCO1, TMED9, TMEM14A, TMEM245, TMEM50B, TMUB2, TNFAIP8, TNFSF14, TOM1, TOP1MT, TPGS1, TRAF3IP3, TRAP1, TRAPPC8, TSHZ2, TXNIP, TYMS, UBAC2, UBE3D, USP10, USP11, USP12, USP28, VAC14, VIRMA, WDR47, WDR74, XKR6, ZBTB20, ZC3H10, ZDHHC14, ZFR2, ZFYVE28, ZMYM4, ZNF207, ZNF513, ZNF543, ZNF789

Column: DataSheet_1.docx-2-Unnamed_4
Caption: generate Rdh10 floxed (Rdh10 f) or lacZ knock-in reporter (Rdh10 lacZ) alleles, respectively (see **Supplementary Figure 2A**)  Click here for additional data file
Genes (48): ACVR1B, ADRA1B, ASAP1, CAMSAP2, CCR10, CD70, CD8A, CDH13, CDON, CFAP97D1, CNTNAP1, DLG5, DNAH8, DUSP3, EML1, FERMT2, FGF14, FGF5, GMDS, GUCY2D, HS3ST3A1, ID1, IPCEF1, ITIH5, JAZF1, MN1, MT1A, MT1E, MT1F, MT1G, MT1H, MT1M, OPRM1, PDE8B, PLEKHH3, PROM1, PTX3, RBPMS, RMND5A, SCML4, SLC7A10, SLC9A3, SP5, TAMALIN, TLR5, TUBG2, VEPH1, WNT3A

Column: DataSheet_1.docx-2-Unnamed_5
Caption: generate Rdh10 floxed (Rdh10 f) or lacZ knock-in reporter (Rdh10 lacZ) alleles, respectively (see **Supplementary Figure 2A**)  Click here for additional data file
Genes (6): CABLES1, CPN2, KCNAB1, LRRC15, LTBP4, SHKBP1

Column: DataSheet_1.docx-2-Unnamed_6
Caption: generate Rdh10 floxed (Rdh10 f) or lacZ knock-in reporter (Rdh10 lacZ) alleles, respectively (see **Supplementary Figure 2A**)  Click here for additional data file
Genes (52): AARD, ASAP1, CA7, CABLES1, CCSER1, CD70, CDC42EP5, CECR2, CERKL, CLTCL1, CLUL1, COLGALT2, DAGLA, DKK3, DLG5, ELOVL7, ENAH, ERICH2, HECW2, HMSD, HORMAD2, IGF2BP1, IGF2BP3, KCNAB1, KDM4D, KIT, LENG8, LENG9, LPO, MPO, MT1A, MT1E, MT1F, MT1G, MT1H, MT1M, NAE1, NEUROG2, NREP, PELI2, PIK3CA, RNF216, SAMD4A, SLC1A2, SMOC1, TBC1D4, TCF7, TIPE3, TMCC2, TMEM178A, WNT10A, WNT6
